Source: Rummagene, which extracts columns of genes from supplementary tables. Genes are given as human symbols even where the study used another organism, and not in the table's order.

Genes (173): RHO SRPK2 TFR2 NPLOC4 HLA-DQB1 ANGPT2 IL17RC CFI SPEF2 FCGR2A CFHR5 RGS10 CETP LOXL1 TNXB RORB CCR2 PTCHD3 SYN3 TIMP3 SERPING1 ARHGAP21 TLR3 RORA PPARG NQO1 CYP1A2 SLC16A8 HMCN1 ASPM MTR FBLN5 TLR2 CX3CR1 MMP20 ERCC6 IL1B CYP2R1 OSBP2 SOD2 FRK DDR1 ROBO1 ELOVL4 MT2A CLUL1 SMUG1 CFD PGF RAD51 CNN2 ARMS2 ELN F13B NFE2L2 COL15A1 MMP2 C4A KDR VLDLR GPX3 CST3 GSTM1 IGF1R CFHR1 CAPN5 PILRB BCO2 CXCL8 ERCC2 VDR PPARGC1A KCTD10 C3 GPX1 ABCG8 SKIC2 NPC1L1 ALDH3A2 HTRA1 CIMIP1 CFHR2 SCARB1 CFH SELP FILIP1L CTRB2 MYRIP SERPINF1 TFRC C2 FLT1 ACE FGD6 MMP9 SLC44A4 SOD3 LRP6 TSPAN10 PRLR GRK5 ZBTB41 PILRA CFHR3 ADAMTS9 ABCG1 RLBP1 ESR1 MTHFR PRKDC CCL2 TF ACAD10 TMEM97 P2RX7 TNF BCO1 STRC FKBPL HMOX1 HLA-B P2RX4 MALL NOS2 CRP PLEKHA1 COL4A3 CD63 DAPL1 FADS1 TLR4 IL17A CCR3 COL10A1 UNG NOS3 FADS2 UBE3D CTRB1 RXRA CFB LIPC HMOX2 IER3 PRKN VEGFA FGL1 HLA-C TNMD APOE RAD51B B3GLCT RDH5 TRPM3 CD36 VTN ABHD2 MRPL10 NPHP1 CYP46A1 C9 CATSPER2 CFHR4 GAS6 TNFRSF10A CACNG3 PON1 TRPM1 TGFBR1 KMT2E FPR1 SIRT1 COL8A1
Column: fgene-13-992328.nxml--Gene_Symbol
Caption: permutation test. Finally, in our collection, we obtained 42 genes highly associated with AMD (**Table 5**)  Shortest path genes with betweenness greater than 1,000ABCG5FASNC3 aCNGB1PNNPTPN11APOA1NCK1CAV1FN1AP4M1CD4PTPN6ACANBANPTMEM79F13A1CLUELN aGRK2RIPK1LRP1DHCR7NCKIPSDLYNTF aCACNA1IFLT1aCEBPBPTPN13SLC9A3R1SLC27A2PSMA4CFH aAXLATXN3LGALS3PRDX1EZRVEGFA aFBLN5 aANXA1

Genes (41): GRK2 AP4M1 PSMA4 PTPN11 CFH AXL CAV1 SLC27A2 C3 ELN CEBPB BANP LRP1 FBLN5 TF LGALS3 ANXA1 ACAN CACNA1I CD4 CNGB1 PTPN13 DHCR7 CLU NHERF1 ABCG5 NCKIPSD PRDX1 F13A1 PTPN6 ATXN3 APOA1 LYN FASN TMEM79 EZR PNN VEGFA NCK1 RIPK1 FN1
Column: fgene-13-992328.nxml--Official_Symbol

Paper: PMC9486309
